Paper: PMC6278951
Gene lists read by software from the paper's tables and supplementary files (Rummagene). Names were converted to human gene symbols, whatever the organism studied; row order is not kept.

Column: v1.xml-Table_2-Unnamed_0
Genes (15): DRD4, MAOB, MAOA, COMT, SLC18A2, IRS2, IRS1, DRD2, DDC, DRD5, DRD3, SLC6A3, TH, INSR, DRD1

Column: v1.xml-Table_3-Unstandardized_path_coefficients
Genes (5): DRD2, DRD5, SLC18A2, DDC, SLC6A3
